Gene lists read by software from the paper's tables and supplementary files (Rummagene). Names were converted to human gene symbols, whatever the organism studied; row order is not kept.

Genes (6): CD34 CD2 CD7 CD86 CD36 CD4
Column: mjhid-2-2-e2010020.nxml--FITC
Caption: **table 1**  The combination of immunophenotyping at diagnosis. (FITC, fluorescein isothiocyanate; PE, phycoerythrin; PE-Cy7, Phycoerythrin-Cy7; cyMPO, cytoplasmic myeloperoxidase)CD19CD33CD13CD11bCD14CD56CD117cyCD79a

Genes (6): CD19 CD14 ANPEP NCAM1 KIT CD33
Column: mjhid-2-2-e2010020.nxml--PE

Paper: PMC3033143
